Source: Rummagene, which extracts columns of genes from supplementary tables. Genes are given as human symbols even where the study used another organism, and not in the table's order.

Genes (760): NR1H2, ELF2, PPARG, ARNT, PRDM14, HESX1, BCL11A, RUNX1T1, BBX, NHLH1, ZEB1, SUMO1, SIX5, TCF7L1, ATF4, FOXP3, ID2, SFMBT1, NFYA, FOXH1, SKI, ZNF217, CBFB, HIRA, AR, LHX6, SOX17, RFX2, CTCF, FGFR1, INTS13, MAF, POLR3G, NANOG, NR3C2, PDX1, RPA2, RB1, ARID3A, SP1, SMAD1, NFIB, CHD3, FANCD2, ZSCAN5B, APOBEC3B, KLF15, CEBPZ, GFI1B, HES4, FOXM1, LCOR, HDAC4, ZNF384, HDAC6, MYF6, HOXA6, DMRT2, RUNX3, NR5A2, ELK1, CBFA2T2, MYH11, KAT8, SREBF2, PRDM11, JARID2, ELK4, NR1D1, CDK2, SOX9, ZBTB17, CDC5L, JMJD6, MEF2A, CCNT2, ICE1, WWTR1, ERG, KDM6B, HSF2, TEAD1, HNF4G, TFAP2A, AHCTF1, ING2, USF1, MECP2, PRKCQ, NCAPG, HOXA5, TAF7, RELA, IRF3, RFX5, EP400, CHD2, MDM2, GZF1, AFF1, VRK1, GABPA, TCF3, MYOD1, NR2C2, UBE2I, CCNT1, ESR2, HMBOX1, RLN2, CBX7, RAG1, AFF4, HDAC1, FOXR2, POLR3D, GTF2I, ESRRA, ZBTB44, ZBTB7A, IRF9, PAX6, FOXC1, MLLT3, NME2, THAP11, HOXA11, ZMYND8, MEN1, PCGF2, RAD51, KDM3B, SPIN1, CBX6, GATA1, WRN, LMO3, YBX1, CBX2, SMARCC2, PGR, SNAPC5, ATRX, UBP1, MLLT1, NOS2, RXRA, SON, ARNT2, HIF1A, ASXL2, MAFF, ZBTB39, JAZF1, FOXA1, SP2, H1-6, PAX8, LIN9, TEAD4, IRF4, CEBPE, HOXB2, BCL6, POU2F1, SUZ12, PAX5, RBL2, PALB2, ERCC3, DEK, CBX3, ATF6, USP7, MEF2C, ZNF274, PAX7, ZIC2, TOP1, NFE2L1, SATB1, ETV5, SETDB1, ZFHX4, KMT2C, CENPA, NFKB2, MTF1, HDAC8, MED26, NR4A2, POLR3GL, KDM5B, KDM4C, SSRP1, EWSR1, HAND2, SMC3, WRNIP1, KMT2D, PHOX2B, TCF21, NELFA, HHEX, WDR5, TERF1, BMAL1, BMI1, NFYC, ELL, E2F1, MAFB, GRHL3, SUPT5H, CEBPD, NR1H4, TCFL5, ARID3B, CBX1, TBL1XR1, KDM4A, SMAD4, STAT4, POU2AF1, SIX1, MBD4, ASF1A, HOXC13, NFE2L2, HNF4A, LMTK3, BDP1, CTR9, CEBPA, NPAT, TP53, ATF7, LHX5, KDM5A, HES7, FOXP2, ZNF395, GATAD1, OTX2, MIXL1, HES5, CASP8AP2, FOSL1, PCGF1, ELF1, PCGF5, JMJD1C, RELB, RBL1, KLF11, TASOR, SVIL, ZZZ3, MYB, EZH2, TFAP4, HOXA13, HOXC9, SNAI2, RUNX2, TAF1, FOSL2, TCF4, MBD3, CBFA2T3, GRHL2, NFKB1, ZNF76, BACC1, CAMTA1, POU3F2, HOXC11, ETS1, NCOR2, HJURP, CDC73, FOXO4, NELFE, GREB1, PAF1, SIRT6, LMO2, FXR1, EHF, ZFP42, SETD1A, SNAPC4, KAT5, GATA2, CDK12, DRAP1, HDAC3, TRRAP, SIN3A, ZC3H8, ELL2, ZNF143, MAFG, MBD3L2, H1-4, MYCN, NUTM1, JUNB, SP4, MED12, CIITA, HCFC1, PBXIP1, BATF, SUPT20H, ZNF263, ISL2, SMARCB1, CTNNB1, NFKBIA, KLF1, SAG, IRF2, TFAM, SAP30, MAX, CREBL2, FOS, NKX6-1, E2F3, ZNF280D, SMARCE1, KDM2B, EGR2, POLR2A, POU2F2, SUMO2, E2F7, PGBD5, BRF1, RYBP, ZNF711, WDHD1, BRD1, MIF, HOXA9, SMAD3, AHR, RNF2, HMGN1, CDK7, BRD7, NCAPG2, TLX1, NKX2-8, CREBBP, SCML2, GPS2, F2RL1, KDM6A, ERCC2, TCF7L2, STAT5A, SOX11, E2F4, NR2F2, TAF2, CUX1, BRD9, PBX3, NKX2-3, IKZF1, DMC1, TOE1, LHX2, TAF15, LEO1, LCORL, SMARCA1, NR2E3, HOXB6, HOXB7, NR2F6, H3-3B, IRF8, GATA3, HSF1, CXXC1, TRIM24, EPOP, ZBTB24, SIX2, LMNB1, CREB1, PITX3, ZNF516, DDX5, LEF1, CCND2, ORC2, HNRNPL, PIAS4, ZC3H11A, CHD7, BRD3, ZNF281, KDM5D, EGFR, FOXO1, KDM1A, MYC, TBL1Y, SMC1A, MORC2, STAT2, SRF, SMCHD1, HECTD1, TP73, HOXD9, NR4A1, HOXB4, LRWD1, SNAPC1, HMGN3, NEUROD2, RBBP5, IGF1, PSIP1, SMN1, VEZF1, NFE2L3, PCGF6, MAZ, MEOX2, ZBTB4, HAND1, HOXD4, MAML3, FOXA2, STAT6, ALKBH3, ETV1, ESR1, TBX21, XRCC4, H2BC21, HIVEP3, HOXC8, HEYL, ID3, MAPK1, EOMES, L3MBTL2, SREBF1, TTF2, CSNK2A1, ATF3, RCOR1, INO80, DAXX, SMAD5, TET2, RBPJ, OVOL2, CREB3L1, LMO1, SNAPC2, PARP1, USF2, KDM5C, ASXL1, HIC2, HDAC2, ZBTB10, BRCA1, TERF2, XRN2, CTBP1, FOXJ2, KAT7, DNMT1, ASH1L, GTF2F1, EBF1, CDK8, ZMYND11, EP300, LMNA, SFPQ, DNMT3A, OGT, CHD1, CRY1, IKZF5, NFATC1, ICE2, SMARCA4, BATF3, CBX8, SIRT3, JUND, NKX3-1, ARRB1, GTF2B, PCF11, ZNF84, FOXK1, SMARCC1, SPDEF, EED, CBX5, LHX4, CD74, RAD21, NFYB, SALL4, RLF, FOXF2, THAP1, JUN, ZBTB16, NCOR1, RAG2, NCOA3, INTS11, TAL1, ZNF266, PRAME, EGR1, GLI2, MYBL2, TET3, PHF8, TAF3, H2AX, VDR, PRDM1, BRF2, GRHL1, BCL3, TOP2B, TRIM28, H1-2, FOXD3, TCF12, SOX10, ID1, BACH2, BARX1, ZNF165, TFCP2, ADNP2, TRIM25, STAT5B, MRE11, RING1, H3Y1, TFAP2C, STAG1, HEXIM1, NFAT5, ZBTB48, LRIF1, NSD2, TSHZ1, BCOR, CDK9, BANP, NIPBL, POU5F1, CDX2, SRPK2, NCOA4, HOXD13, RPA1, MXD3, NR1H3, KLF5, CTBP2, DOT1L, SGF29, NR3C1, CDK6, E2F6, MXI1, SMARCA2, PML, EZH1, ASH2L, ATF7IP, ID4, HOXB8, ATF1, NKX2-1, SMC4, ELF4, FUS, GMEB2, PRDM4, ZSCAN5A, WIZ, PBX2, SPI1, MYNN, CTCFL, GATA4, GTF3C1, SETX, MITF, ZNF532, NRF1, FLI1, DDIT3, ETV4, KMT2A, THAP4, HNF1A, PHF2, DPPA3, BHLHE41, BRD2, PRKDC, ZMIZ1, KLF13, STAT1, TLE3, TBXT, PHF6, CDKN1B, FOXF1, ELF3, BPTF, LDB1, GATA6, AGO2, DUX4, BCL10, PPARGC1A, HOXA4, ZNF581, HOXB1, ZFX, ASCL1, CBX4, HNF1B, IRX5, NCOA1, ZNF750, STAT3, KLF4, REST, FOXP1, HOXD1, TP63, HEY1, MED1, PPARA, SOX2, ERCC6, FOXQ1, TBP, NFIC, ZBTB33, CLOCK, NOTCH1, EHMT2, NR2F1, AHRR, YAP1, UBTF, EPAS1, MTA3, HOXB13, ZBTB2, PIAS1, KCMF1, BMAL2, EPCAM, NR5A1, BHLHE40, ZKSCAN1, NFE2, POLR2B, CNOT3, ARID2, KLF6, NEUROD1, H1-5, ZNF12, CHD8, HOXB5, XBP1, RARA, ING5, SRCAP, NR1I2, NUP98, MEIS1, ZNF639, FOSB, CHD4, KAT2A, ZNF83, DYRK1A, SRPK1, SMARCA5, MAFK, MEF2B, DICER1, ZNF486, RFX7, YY1, POLR2M, PARK7, PLAG1, DCP1A, BACH1, KDM3A, RUNX1, EVX1, DNMT3B, TDRD3, ARID1A, INTS3, BCLAF1, ELK3, KAT2B, PBX1, CEBPB, E2F2, GLYR1, IRF5, IRF1, ORC1, MSC, E2F8, ATF2, MAP2K1, CARM1, ZNF92, BRPF3, MYBL1, H1-0, BRD4, FERD3L, STAG2, MBD2, CDX1, ARID1B, AGO1, ZNF644, LARP7, LYL1, SMAD2, DR1, HOXD11, CHAT, IRX2, PROX1
Column: NIHMS951957-supplement-3.xls-ElephantAR_HumanChIPAtlas-Unnamed_2; NIHMS951957-supplement-3.xls-SquirrelARs_HumanChIPAtlas-Unnamed_2

Genes (761): NR3C2, LMTK3, SP2, ZNF165, FOXJ2, KDM4A, CCNT2, FLI1, TRIM25, KLF13, PAF1, ZNF76, CDK6, ARID1A, INTS13, SETDB1, ELL, SALL4, SRCAP, WIZ, TERF2, CBX7, FOXP1, SAP30, HSF1, TEAD1, HOXB4, TOP2B, LHX6, OTX2, MTA3, NFAT5, MYOD1, BARX1, SUMO2, SOX11, SNAPC5, RCOR1, H2BC21, KDM2B, HIVEP3, CREB1, BRF1, NFE2L1, HIC2, SSRP1, EPOP, YBX1, DDIT3, PRDM1, ZIC2, E2F8, EP400, LHX2, EGR1, SUPT5H, ZNF266, HMBOX1, POU2AF1, PLAG1, BACH2, CENPA, CTBP1, NHLH1, CEBPB, RFX7, CTCFL, MORC2, SUMO1, PBX2, MAFB, ING5, RUNX1, PCGF6, ZBTB17, KDM5D, BCLAF1, SMARCA4, BRD1, VEZF1, CNOT3, ARID2, IRF1, ASXL1, FUS, GZF1, MEIS1, CASP8AP2, NFIB, TRRAP, CLOCK, OVOL2, SIX1, FOSL1, SPI1, DNMT1, PRDM14, MYH11, E2F2, HOXB13, SIRT6, NR5A1, ZC3H11A, ZNF639, MBD3, TBP, ATF4, ELK1, LYL1, BHLHE40, STAT4, REST, ASXL2, BRF2, STAT5B, AGO2, STAT5A, SMAD3, MYBL1, ATF7, ADNP2, CDK8, SMAD1, HNRNPL, STAT3, GTF2F1, ELF1, MDM2, LMO3, E2F4, NKX2-3, FOXP3, NRF1, CRY1, MAFG, DNMT3A, TFAP2C, SNAI2, FXR1, RUNX2, PBX3, TBL1Y, KDM6A, GREB1, CCND2, HNF1A, ATF6, LRIF1, SAG, PPARA, PCGF5, ETV1, AR, NIPBL, WRNIP1, SIN3A, ICE1, CCNT1, GTF3C1, NSD2, POLR3G, LEO1, NCAPG2, BRD3, ZBTB48, BATF3, PRDM11, PGBD5, NUP98, ZNF750, RAD51, NR4A2, ZNF92, ALKBH3, BATF, JUN, TCF7L1, ZNF644, SIX2, RAG1, MYF6, ORC2, NCOA1, EBF1, EZH1, UBE2I, CBFA2T2, RNF2, ZNF516, CDC5L, PRKDC, MAF, DR1, MEF2C, SCML2, IRF2, FOXO1, SMCHD1, SP4, HES4, JUND, GATA6, MXD3, APOBEC3B, ZBTB33, KDM3A, HOXC8, PCGF2, ZFHX4, RELB, HESX1, LCORL, KDM6B, HOXA4, HDAC8, KMT2D, BMI1, MBD3L2, BCL6, RBL1, MEF2A, SMAD5, ZBTB39, LDB1, FOXA1, LARP7, MED1, RBBP5, TTF2, CEBPD, EGR2, PARK7, ZNF384, ZNF486, SPDEF, ARID1B, FOXM1, RBPJ, PGR, ZMYND8, ID4, STAG1, NCOA3, CBFB, GABPA, KCMF1, BMAL2, POLR3D, LHX4, SOX10, HOXD1, DMRT2, HNF4A, CD74, STAG2, DAXX, HOXB7, MAPK1, BRCA1, TCF7L2, POLR2B, EGFR, DDX5, CBFA2T3, CHAT, ZNF395, HAND1, RAG2, WRN, NFE2L2, RPA2, NR2F6, RARA, RUNX1T1, PDX1, PPARGC1A, ASH2L, NR4A1, INTS11, THAP11, MITF, ZFP42, TAF1, SMARCC2, TCF12, UBTF, SPIN1, SUPT20H, HOXD11, GMEB2, ZNF263, ZNF84, ELF3, KDM1A, MYB, CBX4, NFKBIA, PRDM4, MAX, ESR1, SRF, PHF2, H1-2, TRIM24, BBX, ETV4, JAZF1, HOXB5, BRD2, DICER1, BCOR, GRHL3, MAFF, HSF2, ATF1, ZNF711, CDK9, USF2, CDK12, HOXC9, SIRT3, BACH1, MEN1, NR1D1, H2AX, EED, CDK7, ZNF532, HOXA11, ELK3, DCP1A, IRF4, SNAPC4, DNMT3B, INO80, KAT5, ASF1A, RAD21, MSC, F2RL1, PALB2, TLE3, KMT2C, CHD1, TERF1, ID2, HECTD1, CHD4, CBX3, MYBL2, CTBP2, CEBPA, TSHZ1, HOXB2, TASOR, PAX5, MEF2B, ERG, MAFK, PHF6, KAT8, NOTCH1, JUNB, STAT1, FOXO4, HES7, POLR3GL, YY1, SETD1A, PRAME, FOXF2, GATA1, SMAD2, ZBTB10, TCFL5, BPTF, HJURP, SIX5, NR1H3, ISL2, SGF29, IRF3, CDC73, CUX1, ESR2, ZMYND11, KDM3B, EHF, TFAM, XRN2, CIITA, MAML3, SMARCB1, IKZF5, UBP1, ZSCAN5B, AHRR, ARNT2, SREBF2, NR2E3, SETX, SNAPC2, TFAP2A, TP63, RLN2, GATA4, IRX5, NFATC1, POU2F1, NKX2-1, MEOX2, TAF7, ARID3B, SMARCA5, DUX4, HIF1A, GTF2I, ZNF12, ORC1, LHX5, LMO1, H1-0, POLR2M, MBD4, DRAP1, KAT2B, SMARCA1, NFKB2, HNF4G, STAT6, HMGN1, RUNX3, MED12, MYC, IRF5, HDAC1, BANP, GRHL1, NCOA4, HIRA, NR1H4, NFKB1, ZBTB44, ATF7IP, NR2F2, TBX21, RPA1, ERCC6, KDM5B, SUZ12, HDAC2, HOXA13, NCAPG, CBX1, FOSB, MYCN, RING1, NFYB, CHD8, PHOX2B, NR2F1, H1-5, SP1, LMNA, GATA3, HOXB8, CREBL2, GTF2B, EVX1, RB1, ID3, E2F6, DOT1L, MAP2K1, NCOR1, STAT2, ATRX, MIF, NELFA, ELL2, ASH1L, GLI2, ZNF280D, SFMBT1, HEXIM1, CBX5, ATF2, AGO1, CEBPE, ZNF281, ETV5, GRHL2, NUTM1, E2F1, ASCL1, DPPA3, MBD2, PIAS4, POLR2A, KLF5, IRX2, EWSR1, RELA, FOXC1, NOS2, ZC3H8, ZBTB4, FANCD2, TFCP2, SMC3, ARRB1, PBX1, ZNF83, KMT2A, RYBP, HOXA5, ELF4, GPS2, PBXIP1, GATA2, TFAP4, LEF1, NFE2L3, PCF11, CREB3L1, JMJD1C, TRIM28, ZFX, TBXT, ZMIZ1, BCL11A, NFYC, HDAC4, CXXC1, LMO2, CHD7, MYNN, DYRK1A, NCOR2, SMARCE1, JMJD6, HOXB6, HOXC13, SMARCC1, PSIP1, PAX8, ELK4, SNAPC1, PML, KLF11, ARNT, KDM4C, H3-3B, ERCC3, HOXD13, SOX9, HDAC3, TET2, HES5, FOXK1, SATB1, CTCF, TAF3, HHEX, AHCTF1, ESRRA, YAP1, PRKCQ, ZNF274, INTS3, TP73, AFF4, WWTR1, MIXL1, SMC1A, BHLHE41, TLX1, ZZZ3, NPAT, PIAS1, CBX6, NKX3-1, FGFR1, GLYR1, THAP4, ERCC2, HDAC6, ATF3, TCF3, FOXH1, HOXD4, PARP1, EHMT2, FOXP2, KLF15, USP7, POU2F2, NEUROD1, MXI1, CEBPZ, ZNF143, EZH2, ARID3A, RXRA, SREBF1, SOX2, KLF4, ICE2, NFE2, GATAD1, BMAL1, TAF15, L3MBTL2, FERD3L, TET3, BRD9, NEUROD2, VRK1, BCL3, AHR, PROX1, MLLT1, MTF1, BCL10, ZEB1, NKX6-1, CREBBP, MRE11, CDX1, ZNF581, POU3F2, TAF2, CDK2, CTNNB1, FOXR2, BRD4, SRPK1, ETS1, CHD3, SON, PPARG, E2F3, SMAD4, TCF21, AFF1, WDHD1, NELFE, HEYL, FOS, IRF9, HEY1, SKI, NR5A2, DEK, SMC4, RLF, PAX6, ING2, EP300, TAL1, KLF1, MED26, NANOG, NFYA, ZKSCAN1, LMNB1, VDR, BRD7, CBX8, KAT2A, KDM5C, HAND2, CSNK2A1, ID1, ZBTB2, FOXD3, KDM5A, SFPQ, CDKN1B, ZNF3, IKZF1, MLLT3, HMGN3, THAP1, CDX2, FOXF1, RFX5, H3Y1, TBL1XR1, ELF2, H1-6, LCOR, TEAD4, PAX7, HCFC1, NME2, OGT, JARID2, USF1, CBX2, NR3C1, XBP1, WDR5, HNF1B, TOP1, NKX2-8, SRPK2, PITX3, LRWD1, FOSL2, ZNF217, XRCC4, TP53, CHD2, HOXC11, NR1I2, MECP2, TDRD3, BRPF3, PHF8, CTR9, SMN1, ZBTB24, NFIC, LIN9, BDP1, NR2C2, EPCAM, HOXB1, TCF4, KLF6, CAMTA1, BACC1, IGF1, POU5F1, ZBTB16, RBL2, KAT7, EPAS1, SOX17, EOMES, HOXD9, TOE1, IRF8, E2F7, SVIL, CARM1, ZSCAN5A, DMC1, SMARCA2, NR1H2, FOXA2, HOXA6, RFX2, HOXA9, GFI1B, MAZ, PCGF1, ZBTB7A, FOXQ1, H1-4
Column: NIHMS951957-supplement-3.xls-HibBatARs_HumanChIPAtlas-Unnamed_2

Genes (759): CSNK2A1, MEN1, IRX5, STAT5A, TCFL5, MAF, SRPK2, CDC5L, NR2C2, TRIM28, RYBP, BPTF, RELB, TAF3, PGBD5, SNAPC2, EGR1, NKX2-3, PDX1, TCF21, ZNF281, ERCC2, E2F4, MEF2C, CHD1, CASP8AP2, ATRX, GTF2F1, CBX3, SUMO2, NOTCH1, YY1, DYRK1A, PRDM4, HOXB7, ELL, CHD3, AGO1, SFMBT1, HAND2, GATA6, E2F3, KAT2B, HDAC6, NUP98, PARK7, TCF7L1, E2F1, L3MBTL2, EGR2, CRY1, NR3C1, BRD4, HOXA6, HES4, MTA3, ARID1B, ERCC6, NUTM1, ID2, ELL2, FOXC1, NR1H4, BMI1, GTF3C1, ZNF644, IRF5, LRIF1, LHX4, MYC, MYF6, SAG, EVX1, PARP1, ALKBH3, NCOA3, LEF1, RELA, FOXO1, BARX1, PAX6, GTF2B, SCML2, TAF2, NFIB, SIRT3, WRN, NR5A2, HOXA13, FOXQ1, FOXP2, KLF15, ARID2, LARP7, KDM3B, BACH1, H1-6, SMC3, PALB2, MORC2, LYL1, RBL2, KDM5B, ETV4, DPPA3, NR1I2, CREB3L1, BANP, ZFP42, FOXH1, CTR9, CEBPA, HNRNPL, SMARCC2, ING5, HOXC11, ZBTB7A, FUS, CDX1, NEUROD2, RUNX2, JAZF1, PHF8, STAT5B, LHX6, AHR, NR5A1, SNAPC5, PROX1, MBD2, SMARCA1, ZBTB4, CDK9, KAT5, XRCC4, SRPK1, ADNP2, PLAG1, CIITA, H1-0, CBFA2T2, ZNF84, MYCN, MED26, BRF2, NHLH1, ICE1, ARID3A, LHX2, DUX4, SMCHD1, TET3, ETS1, EED, PRDM1, GMEB2, LMO3, EBF1, PBXIP1, PHF2, ZC3H11A, SIRT6, FOXD3, NFE2L2, FERD3L, XBP1, CDKN1B, SMN1, RPA1, CTNNB1, NRF1, TFAP4, RNF2, PAF1, DDIT3, FOXR2, ERG, TRIM24, RARA, FLI1, ZNF274, POU3F2, STAT4, GRHL3, BHLHE41, CENPA, ZNF263, THAP11, HOXB13, SUZ12, MAFB, NCAPG2, ZBTB2, CCNT1, UBP1, E2F7, PAX5, ZFHX4, ICE2, MAML3, TAF1, HAND1, SETD1A, HOXB6, HDAC4, CEBPB, NFKB2, MAP2K1, BRPF3, ARRB1, EZH2, CTBP1, ZNF581, HEXIM1, POLR3D, MYB, KAT7, KMT2C, SOX10, TCF3, HOXA4, ZBTB39, CAMTA1, INTS13, EPAS1, POU2AF1, NR4A2, FOXA1, HNF1A, SPDEF, KAT2A, XRN2, MLLT3, HIF1A, SMARCA2, BRD1, MTF1, SRCAP, MBD3L2, KDM3A, MITF, KMT2A, TFCP2, CBX2, PSIP1, EWSR1, F2RL1, WDR5, RB1, ZFX, LDB1, FOXO4, DNMT3B, NR2F6, GREB1, DAXX, NKX3-1, TRRAP, FOSL2, LMNA, H2AX, APOBEC3B, SIX5, ASXL2, PIAS4, KDM5D, BHLHE40, CDK2, ZNF165, CTCF, MIXL1, NFE2, ELF2, PRAME, HSF2, IRF3, ASXL1, FXR1, HCFC1, PML, OGT, SIX1, RFX5, ZZZ3, MYH11, ERCC3, PBX1, EP400, ELK3, NFATC1, GATA3, POLR3G, ZNF516, STAG1, USF2, IRF9, ELF4, RAG1, INTS11, KDM4C, ATF1, NELFA, MAZ, MXD3, TSHZ1, ZEB1, PITX3, ETV5, RLN2, POLR2B, MAX, HMBOX1, SFPQ, THAP1, H1-4, RPA2, ZBTB16, ELF3, MLLT1, FGFR1, DMC1, SON, POU2F1, SMAD1, NCOR1, JMJD6, MED1, H3Y1, KLF4, SOX17, HOXD1, TAF15, HNF4G, KLF11, STAT6, TBXT, SNAPC1, PBX2, TOP1, LMO2, MED12, JMJD1C, WWTR1, HOXA11, TP73, CEBPZ, TBP, ZNF395, STAT2, MECP2, HHEX, TET2, AGO2, FOXP1, FOXA2, BRD9, WIZ, POU2F2, AR, GZF1, HOXC13, TERF2, HOXD9, IRF4, SP2, SMC1A, IRF8, SMARCA4, ZNF217, GATA4, ZNF76, HECTD1, NFYB, NANOG, MBD3, KDM5C, MDM2, TLX1, CDC73, ZNF639, SREBF1, HOXA5, OVOL2, NR2F1, SMARCE1, ZNF143, HDAC2, PCGF5, PIAS1, TOP2B, RLF, SMAD5, CBX4, NR2E3, CBFB, ARID3B, IRF2, EP300, BATF, MAFG, CNOT3, HESX1, CD74, KLF13, PCGF6, ZNF750, INTS3, PRDM14, KLF1, NEUROD1, HEYL, AFF4, WRNIP1, DNMT1, RAD21, SNAPC4, NCOA4, ZNF266, ZBTB17, JARID2, HOXC8, TASOR, YBX1, NKX2-1, FOXK1, HNF4A, KCMF1, HJURP, NR1H2, ATF7IP, ASH2L, KDM2B, TLE3, CDK8, LRWD1, NFAT5, KAT8, CHAT, HIVEP3, DRAP1, CTBP2, ARNT2, SVIL, PPARA, ZSCAN5A, ZC3H8, GATA1, ID1, HMGN1, NFYA, SUMO1, SMARCB1, PBX3, RBBP5, VRK1, ORC1, CREB1, OTX2, ASCL1, ZIC2, NFE2L3, SETDB1, CBX7, RCOR1, MEOX2, CCNT2, POLR2M, HDAC3, SKI, YAP1, CHD2, SMAD4, EHMT2, GLI2, RFX7, HES5, BRF1, USP7, NIPBL, E2F8, TFAP2C, PCF11, MAFF, TBX21, ESR2, TCF7L2, ORC2, SALL4, VEZF1, TBL1Y, NR1H3, MEF2B, H3-3B, VDR, EPCAM, HOXD13, MEF2A, EHF, ASH1L, GATA2, CBFA2T3, GRHL2, NELFE, RAG2, PHF6, TCF12, BRD7, TERF1, FOXM1, TBL1XR1, ARNT, EGFR, CBX1, CDK7, ZMIZ1, ATF4, STAT1, ZNF83, ZNF384, CLOCK, SMARCC1, CXXC1, ZNF280D, HOXC9, ZNF486, FOXF1, H2BC21, ZKSCAN1, POU5F1, ZBTB10, SREBF2, KDM4A, DEK, PAX8, JUNB, HOXB4, IGF1, CHD4, ESR1, CREBBP, NR3C2, LIN9, SOX9, HEY1, DR1, HOXB5, BRCA1, TAF7, TP53, DOT1L, FOSB, E2F6, H1-2, ETV1, PGR, PCGF1, NR2F2, HOXD4, BRD3, CUX1, KLF6, TEAD1, NFIC, SMC4, MIF, NR1D1, HOXB8, POLR3GL, FOS, LEO1, RUNX1, TCF4, NOS2, MYBL1, LHX5, BACC1, USF1, NR4A1, TRIM25, STAT3, BCL10, RUNX3, SP1, SP4, ATF3, AHRR, CHD7, ZBTB48, HDAC1, FOXP3, NSD2, DNMT3A, LCORL, H1-5, NPAT, BDP1, ESRRA, AHCTF1, NFYC, BCOR, KDM6A, MYNN, ZMYND8, BBX, SETX, ZNF532, ZMYND11, ZNF12, KDM1A, BRD2, ZBTB44, SMARCA5, HIRA, KLF5, SGF29, BCL11A, FOXJ2, EPOP, MAFK, CCND2, CBX5, MAPK1, NFKBIA, UBE2I, GATAD1, CDK12, STAG2, IRX2, POLR2A, ATF7, NCAPG, FOSL1, GTF2I, GFI1B, MYOD1, CBX8, LMTK3, THAP4, RXRA, TEAD4, NKX6-1, ATF6, BMAL2, IRF1, ZBTB24, JUN, BCLAF1, NKX2-8, SAP30, SUPT5H, MBD4, ELK4, BMAL1, FANCD2, HDAC8, LCOR, ZBTB33, PRKCQ, RUNX1T1, RBL1, NFKB1, GPS2, FOXF2, TTF2, PPARG, RING1, GABPA, IKZF1, CTCFL, CREBL2, PCGF2, NCOR2, ELK1, DDX5, SOX2, GLYR1, HOXA9, TFAM, DMRT2, NFE2L1, TDRD3, MYBL2, BACH2, ZSCAN5B, HOXB1, ID3, TFAP2A, SIX2, RFX2, CDX2, TP63, IKZF5, WDHD1, ZNF92, SPIN1, MXI1, MRE11, SOX11, REST, AFF1, SSRP1, KDM5A, ISL2, SATB1, TOE1, CARM1, BCL6, LMNB1, SNAI2, TAL1, PRKDC, PHOX2B, BATF3, SUPT20H, HES7, UBTF, CEBPE, ID4, HNF1B, RAD51, KMT2D, E2F2, EZH1, LMO1, GRHL1, NME2, ASF1A, CHD8, ZNF711, PAX7, ING2, HIC2, MSC, NCOA1, HMGN3, SIN3A, PRDM11, CBX6, SPI1, ATF2, HOXD11, DCP1A, MEIS1, PPARGC1A, HSF1, ARID1A, CDK6, SMAD3, ELF1, CEBPD, BCL3, SMAD2, INO80, KDM6B, SRF, HOXB2, RBPJ, EOMES, JUND
Column: NIHMS951957-supplement-3.xls-OrcaARs_HumanChIPAtlas-Unnamed_2

Genes (740): PIAS1, PARK7, HOXB1, RUNX1, BBX, EHF, TLE3, POLR3GL, H1-5, SPIN1, KDM4A, ATF2, PITX3, ARID3A, THAP1, CBX7, AFF1, TFAM, SGF29, SON, MEOX2, ZBTB48, NKX2-3, TDRD3, DPPA3, PRDM1, FOXP1, MYBL1, NSD2, DCP1A, TRIM24, SFPQ, SP4, TCF7L2, H1-0, SMAD5, BATF, KDM6B, FOXF2, SETX, TAF3, YBX1, ZBTB7A, SMARCA2, DYRK1A, FOSL1, GLYR1, PARP1, KDM5D, RAD21, UBE2I, GATA4, GLI2, RFX2, KLF6, TASOR, IGF1, HOXA6, CHD4, ID1, SIX2, ASXL2, HEXIM1, HOXD1, RB1, GATA1, ASH1L, XRCC4, PRAME, POU2F1, HCFC1, BCLAF1, HOXC9, FOXC1, E2F6, PDX1, GFI1B, NFKB2, ETV5, NKX6-1, GATAD1, LYL1, SETD1A, INTS3, SOX11, NR1I2, MIXL1, FOXF1, NIPBL, JMJD1C, CBX2, MXD3, ORC1, HOXA9, MED1, GTF2B, NR4A1, ELK1, HES4, RBL1, SIX1, KDM1A, SMARCA1, IRX2, NR1H3, PALB2, GZF1, KLF11, LMTK3, REST, LMO1, MYNN, HIRA, H2AX, H2BC21, BRF1, ARNT2, NR3C1, TBXT, SMC1A, PHOX2B, GPS2, TRRAP, KMT2D, CIITA, BDP1, MED12, SREBF2, CDK7, ASF1A, MLLT3, IRF9, ZNF83, CHAT, SMN1, TOP2B, BRD3, ATRX, ARID1B, SNAI2, E2F4, IRF5, MYH11, SMARCE1, HIC2, KDM3B, SMC3, INO80, HHEX, NUP98, RUNX1T1, DDIT3, BRCA1, CDC73, FOXP3, FANCD2, SIX5, SP1, CEBPD, KDM4C, TAF1, NFKB1, TP63, PGBD5, MEIS1, ERG, WIZ, KMT2A, UBP1, KLF15, CHD8, KAT2A, PBX1, ZNF395, ZBTB44, EGR2, ETS1, HDAC4, TET3, MEN1, FXR1, BCOR, ELL2, LRWD1, BMI1, PCF11, SREBF1, CENPA, SOX9, STAT5A, TERF2, GATA2, NCOR2, CTR9, IRF1, ZBTB16, ATF7IP, VEZF1, ZBTB2, MYCN, SAP30, JUNB, KCMF1, NR2E3, PIAS4, TET2, TBL1XR1, HJURP, DMRT2, IRF4, SOX17, RELA, POU2F2, SMARCB1, ADNP2, MRE11, KAT2B, NME2, HDAC3, CCND2, ZC3H8, HOXB6, MAFF, NR4A2, RLN2, ZNF639, NRF1, PBX2, KAT8, ARID3B, TFAP4, TCF12, APOBEC3B, SMAD1, CAMTA1, BRD7, XRN2, FUS, NR1H2, HOXB8, FOXH1, ESRRA, CHD3, CLOCK, IKZF1, SRPK2, USF2, HOXB2, FOXO1, EED, F2RL1, MBD4, RUNX2, ZNF84, ZMYND11, DDX5, HOXA4, MITF, RFX5, SALL4, DNMT1, HDAC1, AR, CHD7, ZBTB39, HOXA13, BRPF3, FOXR2, SETDB1, ZBTB33, CUX1, LDB1, RYBP, SIN3A, NANOG, HDAC8, TEAD4, IRF2, SNAPC1, TEAD1, ING5, DOT1L, NCOA3, ZNF281, H3-3B, ZNF274, CBX1, SATB1, HOXC13, HOXB7, USF1, H1-6, CBFA2T3, NKX2-1, GREB1, ELL, POU5F1, NEUROD1, THAP11, RPA1, SUMO1, BATF3, MEF2C, SUPT20H, XBP1, POLR2M, CTBP2, MYBL2, STAT2, ARID2, OGT, PROX1, AHRR, LEO1, CTCFL, NCAPG, BRD2, POLR3D, RUNX3, E2F3, RBL2, CBX8, KLF13, MAP2K1, GTF2F1, PHF6, DMC1, BRD1, SVIL, LARP7, ORC2, EPAS1, HOXB4, TAF2, SNAPC2, KDM2B, H3Y1, ZFP42, STAT3, MAFB, HEYL, GATA6, ZZZ3, GABPA, JMJD6, CBX5, ELK3, POLR2B, HDAC6, NR1H4, ZSCAN5B, CASP8AP2, RARA, MBD2, MAFK, VRK1, PAX6, NCOR1, WDR5, BCL3, RING1, DR1, STAT6, ZNF263, ASXL1, MED26, EWSR1, MAX, FOXJ2, RAG2, PRKDC, TAF7, ESR1, PCGF6, OVOL2, ZNF12, HNF1A, NHLH1, KDM3A, SRPK1, GATA3, NFIC, ING2, JAZF1, JUN, DAXX, FOXM1, HOXB13, SPDEF, IRF3, BACH2, SMAD2, TRIM28, NCAPG2, HOXA11, EHMT2, LHX5, ZNF384, CDK8, CDK6, CSNK2A1, ZNF280D, MYOD1, ZNF143, UBTF, CD74, HOXD11, SFMBT1, ICE1, POU2AF1, EGR1, BCL10, CTCF, CHD1, CEBPB, ZIC2, YY1, MYB, MTA3, HAND2, HOXC11, NR5A1, BMAL2, BPTF, NOS2, TAL1, NFAT5, BANP, SPI1, MTF1, HOXC8, ZNF532, RPA2, CEBPA, SMAD3, MXI1, SAG, RBPJ, EZH1, POLR3G, WDHD1, ATF4, BCL11A, RFX7, BHLHE41, MYF6, DEK, EPOP, STAT4, NKX3-1, KDM6A, MBD3L2, CTBP1, CBFA2T2, PAF1, ZEB1, RNF2, H1-2, SP2, CDKN1B, CDX1, LMNB1, E2F2, FOS, HAND1, SNAPC4, PPARA, PBX3, TBP, NR2F6, ARRB1, SMC4, HNRNPL, RAD51, ATF6, THAP4, HEY1, TTF2, BHLHE40, NOTCH1, CCNT1, HDAC2, ATF7, PRDM14, NCOA4, PHF8, JUND, HNF4A, BARX1, PRDM11, ZBTB10, IRX5, JARID2, LRIF1, CHD2, ZBTB4, NELFE, ICE2, NUTM1, SMARCC1, SRCAP, NKX2-8, NFE2L2, HMBOX1, DNMT3A, HES5, SRF, RXRA, EP400, FOXD3, PCGF5, BACC1, ID2, ID3, CDK12, NR1D1, E2F8, WRN, NFE2L1, TCF3, MIF, USP7, SNAPC5, RLF, CDK2, FOXP2, EZH2, CEBPE, ELF3, MLLT1, ELF1, PBXIP1, KDM5B, ZC3H11A, LMO2, NFKBIA, NPAT, ZNF76, HOXB5, MECP2, GRHL1, TCF4, KDM5C, INTS11, STAT1, EVX1, ZBTB17, MBD3, ETV1, GTF3C1, VDR, MDM2, AGO2, EOMES, H1-4, E2F7, MAML3, MORC2, SUPT5H, RELB, ASH2L, HOXA5, ELF2, INTS13, HSF2, WWTR1, PPARGC1A, EP300, PCGF2, GRHL2, AHR, PCGF1, STAT5B, ESR2, TCF21, FOXA2, YAP1, KLF1, NR2C2, SMAD4, ASCL1, ZNF581, ATF1, TFAP2A, CXXC1, LCOR, PSIP1, BRF2, DUX4, OTX2, ZNF516, NFE2, TOP1, NR5A2, TRIM25, NELFA, GTF2I, MAF, CBX4, ZNF92, ZBTB24, TFCP2, MEF2A, CCNT2, TBX21, KDM5A, SMARCC2, PML, EGFR, SIRT6, ATF3, ZFHX4, CBX3, HECTD1, HSF1, KLF4, CDK9, POU3F2, ZNF165, ZNF486, WRNIP1, PRDM4, FOXA1, NFYC, LIN9, PHF2, NCOA1, NR2F2, PRKCQ, STAG2, ERCC2, ALKBH3, IRF8, EBF1, PAX7, HNF1B, BCL6, FGFR1, ARID1A, NFYA, POLR2A, MEF2B, CNOT3, NFYB, ZNF750, TP73, SMARCA4, HES7, SUMO2, CREBBP, HMGN1, TCFL5, CARM1, SMCHD1, ZSCAN5A, ZNF644, ZMIZ1, KAT5, HNF4G, HOXD4, MAPK1, ELK4, ELF4, TSHZ1, KAT7, HOXD13, SKI, SUZ12, TFAP2C, SCML2, FLI1, ERCC3, KLF5, ZNF266, CRY1, CBX6, SMARCA5, CEBPZ, CREBL2, BRD9, FOXK1, HOXD9, AGO1, ERCC6, PAX8, BACH1, STAG1, LMO3, NR3C2, NEUROD2, L3MBTL2, KMT2C, LHX6, PAX5, ZNF217, FOSL2, E2F1, ZNF711, LHX4, NR2F1, MAZ, CREB1, SOX2, ZMYND8, MYC, LMNA, PPARG, MAFG, TP53, SOX10, GMEB2, AFF4, SSRP1, HIF1A, BMAL1, RCOR1, ARNT, DNMT3B, LHX2, GRHL3, ZKSCAN1, RBBP5, PGR, ISL2, TLX1, CBFB, SIRT3, CDX2, NFATC1, HMGN3, DRAP1, BRD4, EPCAM, TBL1Y, FOXO4, CTNNB1, ETV4, LEF1, TERF1, ZFX
Column: NIHMS951957-supplement-3.xls-DolphinARs_HumanChIPAtlas-Unnamed_2

Genes (754): ZBTB7A, CDX1, GATA2, GZF1, NFYC, TLX1, CDK2, SMAD1, SOX9, MITF, FOXR2, SMAD4, MIF, SMARCA5, LMO2, SPDEF, HDAC4, HNF4G, ZBTB39, BRF1, ATF6, TET3, CAMTA1, FOXK1, NFE2, ELF4, ZNF143, CBX6, CBX8, RBPJ, POLR2B, HHEX, CREB3L1, HOXB13, SNAPC2, HOXD11, RARA, AGO2, SMC1A, GPS2, ELF2, ATF3, FOXA1, NCOR2, BRD3, TCF21, BCOR, WRN, HOXB1, CHD7, SUPT20H, FOXF2, ZIC2, MBD3L2, CBX7, GMEB2, HDAC1, IRF4, BATF3, SMARCA1, EP400, EHF, PHF2, NANOG, BHLHE40, BCL6, TOE1, ZFP42, HOXB8, ZMIZ1, TSHZ1, ZNF639, NR1H4, SUPT5H, CEBPZ, NKX2-8, WWTR1, LMTK3, CTNNB1, H2BC21, RPA1, SGF29, CBFB, SMARCC1, RUNX2, H1-2, MEF2B, SOX17, SMARCB1, BBX, MAPK1, FUS, EP300, PDX1, ORC2, SMAD5, RB1, CDK9, ZNF486, PRKDC, CHD8, TCF12, NKX3-1, ING5, CEBPE, PSIP1, YAP1, MYNN, HOXD9, MED1, DICER1, CREBL2, FOXO1, IGF1, HOXD13, SP1, KMT2A, SIX2, BATF, RAG1, NIPBL, ELK4, ETV4, SOX2, SCML2, HOXC9, SMAD2, HAND2, MAFF, KLF4, KAT5, TBP, NR1H2, NOTCH1, ZBTB44, RFX7, GATA6, FOXM1, GRHL1, GATA3, ASXL1, RELB, POU5F1, NFKBIA, PRDM11, NRF1, CTCF, FOXF1, ING2, GATA1, SMN1, ZC3H8, CBX2, SIRT3, HOXC8, EWSR1, TET2, KLF6, CBFA2T2, MAF, CDK6, STAT6, HNRNPL, BRD1, NFE2L2, ZNF92, GFI1B, DCP1A, CHD3, HIF1A, FOSL2, IRF9, MAX, SALL4, HMBOX1, ELF1, PCGF6, PAF1, L3MBTL2, TCF7L2, STAG1, ZFX, MEN1, SETDB1, HDAC6, RAD51, MRE11, ZNF532, HOXC11, FOXC1, MYBL2, ZNF165, CD74, OTX2, FOXP3, ZNF516, RLN2, H1-6, MAFK, MXD3, CTBP2, ZNF581, E2F6, HOXB6, ZEB1, BCL10, NCOR1, CHD1, SIN3A, BRPF3, HOXB4, FANCD2, EZH2, PARK7, GTF2F1, H1-4, ATF4, HOXA4, KDM3A, CRY1, UBTF, FGFR1, NR1H3, PBX1, CDK12, ZBTB4, TLE3, H2AX, MAFB, PCGF1, ZNF12, SREBF1, SSRP1, H1-5, IRX2, TERF2, BCL11A, POU3F2, FOXQ1, GRHL2, POLR3G, DR1, SRF, KDM6B, TCFL5, HOXC13, CHAT, SKI, JUND, TCF3, EPOP, HES4, MEIS1, LIN9, ZBTB48, LMO3, TAF1, HIRA, ID3, HOXD1, TRIM25, ID1, TRIM28, SMARCA4, NSD2, JARID2, ISL2, LHX5, LHX2, POU2AF1, NR5A1, BACC1, FOS, TAL1, IRF1, BRD2, NELFA, TEAD1, USF1, WIZ, ZNF263, SRPK2, SIX1, MYOD1, CDX2, HOXA11, HDAC3, H3Y1, SUMO2, ICE1, SETX, EGR2, LRIF1, ERCC2, DNMT3A, PHOX2B, NFATC1, HSF1, NR3C1, PPARG, HJURP, CSNK2A1, HOXA6, SMARCC2, RAD21, MAFG, KAT2B, ZSCAN5A, HCFC1, ATF2, ELL, KLF1, ZFHX4, CCND2, NCOA4, E2F1, EGFR, MXI1, PHF6, POU2F1, PIAS4, MEF2A, ZC3H11A, JMJD1C, GLYR1, ETS1, H1-0, SPI1, IRF2, DDIT3, SMARCA2, E2F8, KDM4A, ZNF274, NFIB, ZBTB24, CBFA2T3, LCOR, EZH1, MORC2, ASH1L, NKX6-1, SMARCE1, PALB2, WRNIP1, PRDM14, GTF3C1, LEF1, BMI1, TOP2B, CDC73, TRRAP, ZNF280D, PAX6, KAT7, SOX11, DDX5, E2F3, CUX1, PAX5, LHX4, NFE2L1, CTBP1, RING1, SPIN1, ZNF266, TERF1, FOXP2, EED, RPA2, NKX2-3, JUN, SIX5, SNAPC4, CREB1, ERCC6, NR1D1, NFYB, ID2, PAX7, EPCAM, MLLT3, ELF3, PGR, TEAD4, AFF1, MYF6, TFCP2, XRN2, PPARA, EVX1, BMAL1, NR5A2, POLR3D, GATAD1, STAT4, POLR3GL, PARP1, XRCC4, SIRT6, HIVEP3, STAG2, FOXO4, HEYL, PCGF5, HOXB5, STAT1, E2F2, FOXH1, HMGN1, TFAP2A, TTF2, EGR1, TP53, CCNT2, KDM5D, BRF2, BMAL2, NEUROD1, HNF1A, NUTM1, CTCFL, KDM6A, HESX1, TASOR, RELA, MBD3, CDC5L, TBX21, SMAD3, ZMYND8, PML, HES7, PBX2, CIITA, KDM1A, NR4A2, DOT1L, MYBL1, NR2F6, SNAPC5, TFAP2C, ERG, PRDM4, CBX3, CEBPB, NR2E3, INTS11, LYL1, LDB1, SETD1A, MYCN, ARRB1, PRDM1, NFAT5, HEXIM1, TAF3, USP7, ATF7, HEY1, SMCHD1, ZNF281, NEUROD2, ZBTB33, GTF2I, KLF11, SREBF2, SUZ12, RAG2, MDM2, MBD4, TAF7, HMGN3, MEF2C, VDR, IRX5, TRIM24, ARNT2, AHRR, MED26, KAT8, NCOA3, ZNF750, GABPA, MIXL1, DYRK1A, HSF2, BANP, BRCA1, LEO1, BRD7, UBE2I, FLI1, CASP8AP2, CBX4, THAP1, APOBEC3B, GREB1, IKZF1, SMC3, ESR1, HDAC8, KDM4C, FOSL1, DAXX, ASH2L, BDP1, KDM5A, FOXA2, EBF1, FERD3L, VEZF1, GTF2B, ATF1, HES5, NME2, STAT5B, MYH11, SRCAP, EHMT2, BCL3, CCNT1, MBD2, KDM2B, CREBBP, JMJD6, NFKB1, ZBTB17, FOXD3, KLF5, PCF11, MYC, RUNX3, ICE2, BRD4, ERCC3, SVIL, CARM1, DRAP1, NHLH1, ZKSCAN1, THAP4, KCMF1, CHD2, DNMT1, EPAS1, OVOL2, BHLHE41, BCLAF1, WDHD1, LMNA, VRK1, HDAC2, BARX1, PCGF2, INO80, RYBP, SNAPC1, STAT5A, SAP30, ATF7IP, DEK, TCF4, EOMES, NR1I2, KMT2C, NKX2-1, NR2C2, CBX1, PBX3, MEOX2, RBL2, POLR2A, NFKB2, ELL2, SP4, H3-3B, ASXL2, NUP98, KLF13, JUNB, SUMO1, TAF15, MYB, MAZ, GLI2, MSC, RNF2, LCORL, IRF3, NR2F2, PAX8, ID4, KAT2A, MTF1, MAML3, KDM5B, NELFE, ZZZ3, SFPQ, UBP1, ORC1, FXR1, DPPA3, SFMBT1, PBXIP1, ELK1, SATB1, ATRX, REST, ZNF217, KLF15, NOS2, ZNF84, RLF, TP73, AHCTF1, RBBP5, AGO1, RUNX1, NFE2L3, MECP2, BRD9, DMC1, MLLT1, BACH1, TAF2, FOXP1, NFYA, SOX10, CDK7, THAP11, FOXJ2, SAG, YBX1, ZNF384, LMNB1, POU2F2, HOXA5, BACH2, CENPA, CDK8, TBL1Y, NCAPG2, POLR2M, RBL1, ZNF644, ZBTB16, CBX5, CXXC1, PRKCQ, DNMT3B, ARID3B, ASF1A, ZBTB10, STAT2, NCOA1, TOP1, IRF5, NCAPG, LMO1, ARID2, AFF4, MED12, CHD4, ESRRA, HOXB7, ALKBH3, ARNT, ARID1A, RFX5, HOXA9, LRWD1, HOXB2, HOXA13, TBXT, NFIC, ZSCAN5B, PROX1, MAP2K1, ESR2, ETV1, TDRD3, CEBPD, HECTD1, USF2, NR4A1, HNF4A, TCF7L1, ELK3, ETV5, PIAS1, KDM3B, NPAT, ZNF76, MTA3, RCOR1, WDR5, ZMYND11, LARP7, XBP1, BPTF, GRHL3, SP2, AR, SRPK1, KMT2D, PGBD5, ZNF83, TFAM, DMRT2, TFAP4, ARID3A, NR2F1, PRAME, INTS13, RFX2, HNF1B, CEBPA, PITX3, ADNP2, ZBTB2, CTR9, CLOCK, E2F7, INTS3, E2F4, ZNF395, KDM5C, AHR, CDKN1B, GATA4, YY1, SMC4, SON, F2RL1, JAZF1, TP63, TBL1XR1, STAT3, PHF8, FOSB, NR3C2, DUX4, SNAI2, CNOT3, RXRA, ASCL1, LHX6, HOXD4, OGT, HAND1, RUNX1T1, ARID1B
Column: NIHMS951957-supplement-3.xls-NakedMoleRatARs_HumanChIPAtlas-Unnamed_2

Paper: PMC6294302 (part 1 of 5)
